Gene lists read by software from the paper's tables and supplementary files (Rummagene). Names were converted to human gene symbols, whatever the organism studied; row order is not kept.

Genes (339): H4C1, PFN1, GC, IFITM3, RCN1, KRT17, ORM2, APOA5, TPM4, CD14, APOC1, F11, LAMP2, SLC4A1, CFL1, PON1, ACTG1, C4BPA, F13B, PKM, SERPINB12, PI16, GSN, TTN, ARG1, LYZ, HSPA9, PPIB, IGLL1, ILK, PLTP, KRT13, DSG1, HRNR, LGALS3BP, C1RL, ITGA2B, RBM25, HSP90B1, DSP, CLEC3B, FGG, MINPP1, GP1BB, C7, CETP, PRDX6, DNAAF2, CD5L, CPN2, C1QB, IGFBP3, SERPINA5, ACTN1, HBD, APOC4, C8G, COLEC10, VASP, PCOLCE, TAGLN2, C2, COMP, YWHAZ, PCBP2, DCD, APOC3, SERPINB3, SERPINF2, SERPIND1, GRIN1, OLFM1, MASP1, TUBA4A, TGFB1, LUM, C3, CALR, KRT4, RBP4, APP, HSPD1, C4B, HPR, KRT9, APOA1, HSPA8, LAMC1, C4BPB, ZNF318, CA2, HSPA5, ITIH1, C1QA, PIP, PROZ, TGM3, IGFBP6, ENO1, VCL, CD163, PROS1, A2M, MMRN1, APOD, C1QC, S100A8, GP5, LPA, HPX, GGH, LGALSL, PARVB, MBL2, CPS1, ADAMTS13, MAN1A1, JCHAIN, HTT, FLG2, CPB2, FTO, F13A1, FETUB, TF, CFHR1, CFB, CASP14, WDR1, ACTBL2, CHL1, JUP, PARK7, STOM, AMBP, TGM1, APOA2, SERPINA6, DSC1, FN1, ATP5F1B, IL1RAP, SERPINA1, SERPING1, F7, ALB, HRG, SHBG, SFPQ, PEPD, APOL1, SAA4, SERPINC1, LTF, PGLYRP2, PRDX2, KNG1, MCAM, FCN2, CDC5L, AZGP1, CAMP, MYH9, COL6A3, SERBP1, SERPINB4, ITIH4, NRP1, KRT14, GAPDH, CAT, KRT78, FGA, EFEMP1, F5, ITIH2, SAA1, SERPINA7, APOB, BCHE, BTD, HBA1, CPN1, DBH, CFD, ARPC1B, HSP90AB1, CLU, APOC2, ORM1, KRT6A, GP1BA, CAP1, SERPINA10, VASN, CNN2, PCYOX1, PGK1, IGL, KRT10, ALDOA, PKP1, S100A14, ITGB3, VCAM1, TLN1, C8A, TFRC, TGFBI, CDH5, VTN, GPLD1, PPP2R1A, KRT5, PRDX1, TMSB4X, PDIA3, RPL37A, FABP5, TTR, SPP2, LCP1, SERPINA4, HSPA4L, SELL, MAN2A1, CDH13, ERN1, AHSG, C4A, HSP90AA1, B2M, CP, COLEC11, C9, IGFBP5, THBS1, LBP, HGFAC, C5, PLEK, C8B, CA1, CFP, PON3, PROC, CRTAC1, HP, IGFALS, NCAM1, APOE, TUBB1, AFM, SERPINF1, APOM, ADIPOQ, KRT6B, FLNA, PPBP, APMAP, C1R, ATRN, FBLN1, SERPINA3, ACTB, TNXB, PRSS3, KRT16, FGB, F9, SH3BGRL3, CTBS, FCGBP, HBB, VWF, CFI, PIGR, A1BG, C6, APOH, LRG1, PLG, AGT, LDHB, F12, ITIH3, CLIC1, GPX3, F10, PTGDS, RARRES2, CAVIN2, UNC79, CORO1A, GGCT, LCAT, KRT2, ALDOB, CFH, LDHA, HABP2, PROCR, ANPEP, APOF, APCS, CNDP1, KRT77, FLG, F2, FCN3, FERMT3, BLMH, S100A9, COL18A1, KRT80, CTSD, APOA4, ATP5F1A, VDAC1, LCN2, MAST4, C1S, MMP9, ALDOC, BIN2, ITLN2, SELENOP, PLXDC2, KRT6C, KLKB1, SPTAN1, CRP, PZP, KRT1, VNN1, PRG4, ECM1, LOC102724971, QSOX1
Column: 12014_2024_9501_MOESM2_ESM.xlsx-ProteinGroups_Serum_Plasma-Gene_names

Paper: PMC11225228
